Paper: PMC11211454 (part 1 of 2)
Source: Rummagene, which extracts columns of genes from supplementary tables. Genes are given as human symbols even where the study used another organism, and not in the table's order.

Column: 41598_2024_65667_MOESM2_ESM.pdf-0-NPPB
Genes (24): C3 CFD COL18A1 COL28A1 CST3 DSC2 FSTL3 GAS1 GDF15 GM2A HSPB6 NAMPT NBL1 PPIC PXDN RNASE1 RNASE6 SELENOM SPON2 TMED10 TNFRSF1A VWC2 WFDC1 WFDC2

Column: 41598_2024_65667_MOESM2_ESM.pdf-0-BTC
Genes (24): BTNL9 DPEP1 EFNB2 EGFR ELF5 EPDR1 F10 F2 F7 GRID1 IL36B MGA NGRN PAX4 PMEPA1 PRDX5 PROC PROS1 PTK6 RBL1 SELENOH SMS VAMP3 ZNF774

Column: 41598_2024_65667_MOESM2_ESM.pdf-1-DSC2
Genes (23): C3 COL18A1 COL28A1 CPLX2 CST3 EFNA5 FAM3B GAS1 GDF15 HSPB6 MSMB NBL1 NPPB PXDN RNASE1 SELENOM SMOC1 SPON2 TNFRSF1A VEGFD VWC2 WFDC1 WFDC2

Column: 41598_2024_65667_MOESM2_ESM.pdf-1-DPEP1
Genes (23): ADAM12 ADPRH AGT EGFR EPDR1 F2 F7 F9 MAD1L1 NDNF NECTIN3 P4HA2 PRDX5 PROC RAG1 RBL1 SMPDL3A SMS SSR1 UGT1A8 VAMP3 ZNF526 ZNF774

Column: 41598_2024_65667_MOESM4_ESM.xlsx-Sheet1-Unnamed_0
Genes (52): ACVRL1 ANTXR1 ANTXR2 ASGR1 B4GALT2 C11orf87 CACNA2D3 CCDC126 CCL21 CILP2 CNTFR CNTN1 COL13A1 COL28A1 CRTAC1 CST3 EGFR EHMT2 EPO FABP3 FAM20B FSTL3 GDF2 GM2A HAVCR1 HHIP IGDCC4 IGFALS IGFBP3 IL1RN KITLG MATN2 MXRA8 NCAM1 NEGR1 NELL2 NOTCH1 NPPB NTRK2 NTRK3 PPIC PXDN RBP7 RNASE1 RNASE4 RNASE6 SET SLITRK6 ST3GAL6 TMEM132A TNFSF12 TNXB

Column: 41598_2024_65667_MOESM5_ESM.xlsx-iHFrEF_vs_HFpEF-Table_S2
Genes (1452): A4GALT AARS1 AASDHPPT ABHD10 ABHD12 ABLIM3 ABRAXAS2 ACADM ACADVL ACAP2 ACBD6 ACLY ACOT13 ACOT8 ACSF2 ACTN1 ACVR1B ADAM12 ADAMTSL1 ADAMTSL2 ADGRF1 ADH1B ADH5 ADH6 ADPGK ADPRH ADSL ADSS2 AFM AGAP2 AGER AGFG1 AGO1 AGT AHCYL1 AHSA1 AIDA AIF1L AIMP1 AIP AK2 AK4 AKAP7 AKR7A2 AKT1 AKT2 AKT3 ALDH1A3 ALDH6A1 ALDOA ALKAL2 ALKBH3 ALPI AMH AMMECR1L AMPD2 ANG ANGPT1 ANGPT2 ANGPT4 ANGPTL1 ANKRD27 ANPEP ANTXR2 ANXA11 ANXA4 ANXA6 ANXA7 AP1G2 AP1S2 AP2A2 AP4M1 APCS APLN APOBEC3G APOC1 APOC3 APOF APOH APOL1 APP APRT ARAF ARF4 ARF5 ARFGAP1 ARFIP1 ARHGAP1 ARHGAP25 ARHGAP45 ARHGAP5 ARHGDIB ARHGEF1 ARHGEF10 ARL1 ARL11 ARL3 ARL6 ARL6IP5 ARL8B ARPP19 ARPP21 ARRB1 ART3 ART4 ASAH1 ASB9 ASCC1 ASGR1 ASMTL ASRGL1 ATF6 ATF6B ATG5 ATOX1 ATP1B1 ATP1B2 ATP5MF ATP5PO B3GLCT BAD BAG1 BCAM BCAN BCAT2 BCHE BCL2A1 BDNF BDP1 BET1L BIRC3 BLVRA BLVRB BMP4 BMPER BOLA3 BPGM BPHL BPI BPNT1 BRAF BRD4 BRDT BRICD5 BTK BTN3A3 C11orf68 C17orf78 C1QBP C1QTNF3 C1QTNF5 C1orf226 C2orf66 C3 C4BPA C5orf46 CA1 CA10 CA12 CA13 CA3 CA6 CAB39 CACNB4 CACYBP CADM2 CAMK2A CAMK2B CAMK2D CAPG CAPN1 CAPN3 CAPNS1 CARD18 CASP10 CASP3 CASQ1 CBL CBLN1 CBR1 CCDC126 CCDC134 CCDC50 CCDC80 CCDC90B CCK CCL13 CCL14 CCL15 CCL16 CCL22 CCL23 CCL27 CCL5 CCM2 CCN2 CCN5 CCPG1 CD2 CD209 CD40LG CD46 CD47 CD5 CD59 CD68 CD74 CD8A CDC37 CDC42BPB CDCP1 CDH3 CDK16 CDK8 CDKN1A CDKN2D CDNF CDSN CEACAM8 CEL CELA1 CENPW CERS5 CERT1 CETN2 CETN3 CFD CGB2 CHFR CHGA CHGB CHKB CHMP2A CHMP2B CHRDL1 CHST15 CINP CIRBP CKS1B CLCA2 CLEC1B CLEC3B CLEC4A CLIC1 CLIC2 CLIC4 CLINT1 CLMP CLPP CLPS CLPSL2 CLSTN2 CMA1 CMPK1 CNDP2 CNN2 CNOT1 CNOT9 CNPY4 CNRIP1 CNTN1 CNTN2 COA3 COCH COL15A1 COL18A1 COL23A1 COL28A1 COLGALT1 COMMD7 COMMD9 COMT COPS2 COTL1 COX5A COXFA4L3 CPB1 CPLX2 CPXM1 CRABP2 CRAT CREG1 CRIM1 CRIP2 CRISP2 CRISP3 CRISPLD2 CRKL CRLF1 CROT CS CSAG1 CSDE1 CSH1 CSK CSNK1G2 CSNK2A1 CSNK2A2 CSRP1 CST2 CST3 CST4 CST5 CST8 CSTL1 CTF1 CTHRC1 CTNNB1 CTRB1 CTRC CTSA CTSE CTSF CTSO CTSS CXADR CXCL5 CXCL6 CXCL8 CYRIB CYTH4 DAPK1 DAPK2 DAPP1 DARS1 DCK DCLK1 DCTD DDAH1 DDOST DDR2 DDX19A DDX19B DDX6 DEAF1 DECR1 DEFB135 DEFB4A DENR DERL1 DHRS9 DHX9 DIXDC1 DKK1 DKK2 DKK3 DKK4 DLG2 DLG4 DLK2 DLL3 DLL4 DLX4 DNAJB1 DNAJB11 DNAJB12 DNAJB6 DNAJB9 DNAJC10 DNAJC16 DNAJC19 DNAJC30 DNM2 DOK2 DPEP1 DPP7 DPT DPYSL3 DRG1 DSC2 DSTN DTD1 DTD2 DTX3L DTYMK DUSP3 DUT DVL2 DYNLL2 DYNLRB1 EBAG9 ECHS1 ECI1 ECI2 EDAR EDC4 EDF1 EDIL3 EEA1 EEF1B2 EEF1D EFEMP1 EFHD1 EFNA2 EFNA3 EFNA4 EFNA5 EGFLAM EGFR EHD4 EIF1AY EIF2B1 EIF2S1 EIF3G EIF3J EIF4B EIF4E EIF4G2 EIF4H EIF5A EIF5A2 ELAVL1 ELK3 ENAH ENG ENO3 ENTPD5 ENTPD6 EPDR1 EPHA1 EPHA2 EPHB4 EPS15L1 ERAP2 ERH ERN1 ERP29 ESM1 ETS2 EWSR1 EXOSC8 EZR F10 F2 F7 F8 F9 FABP1 FABP12 FABP2 FABP3 FADD FAF2 FAHD1 FAM162A FAM171A2 FAM177A1 FAM3B FAM3D FAP FAS FASN FBLN5 FBP2 FCAMR FCN1 FCN2 FCN3 FER FEV FGA FGF19 FGF2 FGF4 FGF8 FGFBP1 FGFR1 FGG FHIT FHL1 FIBP FIS1 FJX1 FKBP2 FKBP3 FKBP6 FLII FLNA FLRT1 FLRT2 FLRT3 FLT1 FLT3 FLT4 FMOD FMR1 FOXM1 FOXO3 FRS2 FST FSTL3 FTMT FUT5 FYN G3BP1 G3BP2 G6PD GAA GABARAP GABARAPL1 GABARAPL2 GAGE2D GALNT11 GALNT16 GAP43 GAPDH GAS1 GAS6 GCDH GCG GDF15 GDI2 GGA1 GGA3 GGPS1 GHR GLA GLIPR2 GLP1R GLRX2 GM2A GMEB2 GMPR2 GNPNAT1 GNPTG GOLM1 GOLM2 GOT1 GP1BA GP5 GP6 GPC6 GPCPD1 GPI GPN1 GPNMB GPX1 GRAP GRB10 GRB14 GRB2 GREM2 GRK2 GRPEL1 GSK3A GSN GSTK1 GUK1 GUSB HAAO HADH HARS1 HAVCR2 HBEGF HDAC8 HDHD2 HDHD3 HDLBP HEMK2 HEPHL1 HERC4 HEXIM1 HEXIM2 HGS HIKESHI HINT2 HMBS HNRNPA1 HNRNPDL HNRNPF HOMER1 HOMER2 HPCAL1 HPRT1 HRAS HS3ST3A1 HS3ST5 HS6ST3 HSD17B10 HSP90AA1 HSP90AB1 HSP90B1 HSPA1B HSPA6 HSPA8 HSPB1 HSPB6 HSPE1 HTATIP2 HTN3 HTR2A HTRA2 HYAL1 IBSP ICAM2 ICAM3 ICOSLG IDH3G IFNB1 IGBP1 IGF1R IGF2R IGFBP1 IGFBP4 IGFBP6 IGFBP7 IGFLR1 IGLON5 IGSF3 IGSF8 IL10RB IL12RB1 IL13 IL15RA IL17F IL17RB IL18BP IL18RAP IL20 IL24 IL2RG IL36R ILF3 ILK IMPDH2 ING1 INHBA INHBB INPP5E IRAG1 IRAK4 IRF3 IRF6 ISLR2 ISOC1 IST1 ITIH5 ITLN1 ITM2A ITPKA ITPRIPL1 ITSN1 IVD JAG1 JAK2 JMJD6 JPH4 JPT1 JTB JUN KARS1 KCNAB2 KDR KERA KIAA0040 KIF16B KIF3A KIFBP KIR2DS2 KIR2DS4 KIT KLC1 KLF4 KLHL7 KLK10 KLK11 KLK13 KLK14 KLK15 KLK8 KLRC3 KLRC4 KPNA1 KPNA2 KPNA4 KPNA6 KPNB1 KREMEN1 KRT20 KRT5 KYNU LAMA2 LAMC2 LAP3 LARGE1 LCK LCN2 LCT LDHA LDLRAP1 LEFTY2 LEMD1 LGALS3 LGALSL LMAN2 LMNB1 LONP1 LOXL3 LRCH4 LRFN1 LRFN2 LRP10 LRP11 LRPAP1 LRRC32 LRRC4C LRRC59 LRRTM2 LSAMP LSM1 LTA LTB4R LTBP4 LY9 LYN LYZ LYZL2 LZIC MAD1L1 MADCAM1 MAGEA8 MAN1C1 MANF MAP1LC3B MAP2K1 MAP2K6 MAP3K7 MAPK1 MAPK10 MAPK14 MAPK3 MAPK8 MAPKAPK2 MAPKAPK3 MAPRE1 MAPRE2 MARCO MATN2 MATN3 MAX MCF2L MDH1 MDH2 MESD MET METAP1 MFAP2 MFAP3L MFAP4 MFGE8 MGAT2 MGP MIA MICU2 MIF MINAR1 MLEC MLF1 MLYCD MMAB MMP10 MMP12 MMP2 MMP7 MMP9 MOB1A MOB1B MOB4 MPL MPST MRC2 MRE11 MRPL52 MRRF MSMB MSMP MSN MSR1 MTAP MTHFS MTHFSD MTIF3 MTPAP MTRF1L MUC1 MXRA7 MYCBP MYG1 MYL12B MYL7 MYOC MYRF MYSM1 NAA10 NAB1 NACA NADK NAMPT NAP1L1 NAP1L2 NAP1L4 NAPA NAPG NAXE NBL1 NBR1 NCALD NCAM2 NCK1 NCK2 NCR2 NDC80 NDE1 NDNF NDRG4 NDST1 NDUFB11 NDUFV2 NECTIN1 NECTIN3 NEK7 NELL1 NELL2 NETO1 NEURL4 NFASC NFE2L1 NFU1 NHEJ1 NIP7 NISCH NIT2 NLGN1 NME1 NME2 NME4 NMI NMNAT1 NMRAL1 NMT1 NMT2 NNMT NOP16 NOTUM NPDC1 NPFF NPLOC4 NPPA NPPB NPS NPTN NPTX1 NPTXR NR1H2 NRAS NRBP1 NRGN NRP1 NRXN3 NSF NSFL1C NT5C2 NT5C3A NT5E NTN4 NTNG1 NUDC NUDT1 NUDT16L1 NUDT2 NUDT3 NUDT5 NXF1 OAF OAZ1 OGN OIT3 OLA1 OLFM2 OLFM3 OMG OOSP2 OPALIN OPHN1 OTUB2 OVCA2 P3H1 P4HA2 PA2G4 PABPC3 PABPC4 PABPN1 PACSIN1 PACSIN3 PAIP1 PAK4 PAK5 PAK6 PAM PANK3 PAPOLG PAPPA2 PAPSS1 PARK7 PARVA PAWR PBRM1 PCBD1 PCBP1 PCDH8 PCDH9 PCDHA4 PCDHAC1 PCDHGA10 PCDHGB1 PCDHGC3 PCNP PCOLCE PCSK1 PCSK1N PCSK7 PDCD6 PDCD6IP PDE11A PDE3A PDE4A PDE5A PDGFA PDGFC PDGFD PDHX PDIA3 PDIA5 PDIA6 PDK1 PDK2 PDLIM1 PDPK1 PDRG1 PDXK PDYN PEAR1 PECR PENK PEX14 PF4 PFKM PGAM1 PGAM2 PGD PGK1 PGLS PGM2 PGRMC1 PGRMC2 PHEX PHGDH PHPT1 PI15 PI3 PIANP PIGR PIN1 PIN4 PIP4K2A PIP4K2B PKLR PKM PKN1 PKP2 PLA2G12B PLA2G2A PLA2G2C PLAT PLAUR PLBD2 PLCB1 PLCG2 PLD3 PLEK PLEKHA1 PLOD3 PLXDC2 PLXNA1 PMVK PNKP PNLIP PNLIPRP1 PNP PNPLA2 POFUT1 POGLUT1 POGLUT3 POLE3 POLR2K POMC POMGNT2 POSTN PPA1 PPA2 PPARA PPARGC1A PPBP PPCDC PPCS PPFIA1 PPIA PPIC PPIE PPIF PPIH PPIL1 PPP1CC PPP1R1A PPP1R2 PPP2R5A PPP3CA PPY PRCP PRDM4 PRDX1 PRDX3 PRDX5 PRDX6 PRKAA1 PRKAA2 PRKACA PRKCA PRKCB PRKCQ PRKG1 PRKN PRL PRNP PROS1 PRPSAP2 PRSS1 PRSS2 PRSS22 PRSS3 PRSS8 PSMB1 PSMD11 PSME1 PTEN PTGES2 PTGR3 PTK2B PTK7 PTN PTP4A2 PTP4A3 PTPN1 PTPN4 PTPN6 PTPRD PTPRH PURA PURB PXDN PYCR2 PYGL PYY QDPR QPCTL RAB11A RAB13 RAB14 RAB1A RAB1B RAB21 RAB26 RAB2A RAB32 RAB3D RAB4A RAB5A RAB5B RAB5C RAB6B RAC1 RAC2 RAC3 RACGAP1 RAD1 RAD23B RAF1 RAG1 RALA RAP1GDS1 RARRES2 RBBP6 RBM17 RBM3 RBP4 RBP5 RBP7 RCN3 RDX REG1A REG1B REG3A REG4 REPIN1 RERG RET RETN REXO2 RFESD RGMA RGMB RGS10 RGS18 RGS19 RGS3 RHOA RHOC RHOG RIDA RLN3 RMDN1 RNASE1 RNASE3 RNASE4 RNASE6 RNASET2 RNF122 RNF41 RNF8 ROBO1 ROBO2 ROR1 ROR2 RPE RPP30 RPS19 RPS3 RPS4X RPS5 RPS6KA1 RPS6KA3 RPS6KB1 RPSA RRBP1 RRM1 RRM2B RSPO1 RSPO4 RTN4IP1 RUNX3 S100A12 S100A16 S100A5 S100A8 S100A9 SAP30 SAR1A SARS2 SATB1 SBDS SCARA5 SCARF1 SCARF2 SCG3 SCGB1D2 SCGB2A1 SCGB3A1 SCO1 SCP2D1 SDCBP SEC22A SELENOM SELP SEMA6A SEMA6B SEMA7A SEPHS1 SERF1A SERPINA10 SERPINA11 SERPINB1 SERPINB13 SERPINB8 SERPINE2 SERPING1 SEZ6L SFN SFRP1 SFTPD SGK3 SGTA SH2D1A SH3BGRL2 SH3BGRL3 SH3GL2 SH3GL3 SHC1 SHMT1 SHMT2 SIAE SIGLEC8 SIRPB1 SIRPB2 SIRT3 SKIL SKP1 SLAMF1 SLC14A1 SLC30A5 SLC5A5 SLC6A14 SLITRK1 SLITRK4 SLITRK5 SLITRK6 SLPI SMAD1 SMAD2 SMAD3 SMAP1 SMOC1 SMOC2 SMPDL3A SNAP29 SNRPF SNRPG SNTA1 SNTB1 SNUPN SNX17 SNX4 SNX5 SOCS3 SOD2 SPARC SPARCL1 SPART SPDEF SPG21 SPHK1 SPINK14 SPINK4 SPINK7 SPOCK1 SPOCK2 SPON1 SPON2 SPP1 SPSB1 SRA1 SRC SRL SRSF7 SSR1 SSU72 ST13 ST3GAL5 STAMBP STAMBPL1 STAT1 STAT3 STAT6 STAU1 STAU2 STC1 STIM1 STIP1 STOML1 STUB1 STX12 STX2 STX4 STX8 STXBP6 SUFU SUGT1 SULT1A3 SUMF2 SUMO3 SYF2 SYNE2 SYT4 SYTL4 TAC1 TACO1 TAF15 TAFA4 TAGLN TAGLN2 TANK TAPBP TARBP2 TARS1 TAX1BP3 TBCB TBCE TBK1 TBL2 TBP TBPL1 TCEA1 TCEA2 TCF4 TCN1 TES TFAM TFF2 TFF3 TFPI TFRC TGFB1 TGM2 THBS1 THBS4 THG1L THRA TIAL1 TIMM8A TIMP2 TIMP3 TIRAP TKT TLN2 TLR1 TMED10 TMEFF1 TMEM106A TMEM119 TMEM132B TMEM132D TMEM38B TMOD1 TMOD2 TMOD3 TNFAIP8 TNFRSF10A TNFRSF13C TNFRSF19 TNFRSF1A TNFRSF1B TNFSF15 TNNT2 TOLLIP TOM1L1 TOR1AIP1 TOR4A TP53 TPI1 TPM4 TPO TPPP2 TPRKB TPSAB1 TPSB2 TPST1 TPST2 TPT1 TRA2B TREM1 TREM2 TREML1 TREML2 TRIB2 TRIL TRIM3 TRIP10 TSG101 TSSC4 TSTD1 TTC1 TTL TUFT1 TWF1 TWSG1 TXLNA TXNDC12 TXNIP TXNL4B TXNRD1 TYMP TYMS UBASH3B UBB UBE2D2 UBE2F UBE2I UBE2K UBE2N UBE2V1 UBE2V2 UBE3A UBL4A UBQLN2 UBQLN4 UBXN2B UBXN4 UCHL1 UCHL5 UFC1 UFD1 UFM1 UGT1A8 UGT2A1 ULBP1 UMOD UNC45A UNC5B UNC5C UNC5D USO1 USP25 USP8 UST UXS1 VAPA VASP VAT1 VAV1 VAV3 VEGFD VIT VPS26A VPS29 VPS4A VTA1 VTI1A VTI1B VWC2 WFDC1 WFDC13 WFDC2 WFDC3 WWOX WWP1 XCL2 XPNPEP1 XXYLT1 YBX1 YEATS4 YES1 YWHAB YWHAG YWHAH YWHAQ YWHAZ ZFAND1 ZFYVE27 ZNF175 ZNF180 ZNRF3 ZPBP ZYX

Column: 41598_2024_65667_MOESM5_ESM.xlsx-iHFrEF_vs_Stage_A_Healthy-Table_S2
Genes (2104): A1BG AARS1 AASDHPPT ABHD10 ABHD12 ABL2 ABLIM3 ABRAXAS2 ACADM ACADSB ACADVL ACAP2 ACBD6 ACE ACLY ACOT13 ACOT8 ACP1 ACP5 ACSF2 ACTN1 ACVR1B ACVRL1 ACYP2 ADA2 ADAM11 ADAM12 ADAMTS13 ADAMTS3 ADAMTSL1 ADAMTSL2 ADGRF1 ADGRG1 ADH5 ADH6 ADM2 ADPGK ADPRH ADRM1 ADSL ADSS1 AFM AFP AGA AGAP2 AGER AGFG1 AGO1 AGO3 AGRP AGT AHCYL1 AHSA1 AIDA AIF1L AIFM1 AIMP1 AIP AK2 AK4 AKAP7 AKR1A1 AKR1B1 AKR1B10 AKR1C3 AKR1C4 AKR7A2 AKT1 AKT2 AKT3 ALDH1A1 ALDH1A3 ALDH5A1 ALDH6A1 ALDOA ALKAL2 ALKBH3 ALPI AMBP AMH AMMECR1L AMPD2 ANAPC10 ANG ANGPT1 ANGPT2 ANGPT4 ANKRD27 ANP32B ANTXR1 ANTXR2 ANXA1 ANXA11 ANXA3 ANXA4 ANXA6 ANXA7 AP1G2 AP1S2 AP2A2 AP4M1 APAF1 APCS APEX1 APLN APLP2 APOA2 APOA5 APOB APOBEC3G APOC1 APOC3 APOF APOH APOL1 APOM APP APRT ARAF ARB2A AREG ARF4 ARF5 ARF6 ARFGAP1 ARFIP1 ARFIP2 ARG2 ARHGAP1 ARHGAP25 ARHGAP30 ARHGAP36 ARHGAP45 ARHGAP5 ARHGDIA ARHGDIB ARHGEF1 ARHGEF10 ARID3A ARL1 ARL11 ARL15 ARL3 ARL4D ARL6 ARL6IP5 ARL8B ARPC3 ARPP19 ARRB1 ARRDC3 ARSK ART4 ASAH1 ASB9 ASCC1 ASF1A ASGR1 ASIP ASMTL ASPH ASPN ASRGL1 ATAD1 ATF6 ATF6B ATG5 ATOX1 ATP1B1 ATP1B2 ATP2A3 ATP5MF ATP5PO ATRN AXIN2 B3GALT1 B3GLCT B3GNT2 B4GALT2 B4GALT6 B4GALT7 BAD BAG1 BAG2 BAG4 BAGE3 BAMBI BATF3 BCAM BCAT2 BCHE BCL2 BCL2A1 BCL2L2 BDNF BDP1 BET1L BICDL1 BID BIN1 BIRC2 BIRC3 BLVRA BLVRB BMP1 BMP10 BMPER BNIP3L BOLA3 BPGM BPHL BPI BPIFA2 BPNT1 BPNT2 BRAF BRD2 BRD4 BRDT BRICD5 BRSK2 BSG BTC BTK BTN3A3 C11orf68 C11orf87 C17orf78 C1GALT1C1 C1QBP C1QTNF1 C1QTNF3 C1QTNF5 C1QTNF9 C1orf198 C1orf226 C1orf56 C2 C3 C4BPA C5orf46 C6orf58 C8G C9 CA1 CA12 CA13 CA3 CA5B CA6 CAB39 CABLES2 CACNA2D3 CACNB4 CACYBP CADM1 CADM2 CALCB CALCOCO2 CAMK1 CAMK2A CAMK2B CAMK2D CAND1 CANX CAPG CAPN1 CAPN3 CAPNS1 CAPSL CARD18 CARS1 CASP10 CASP3 CASQ1 CASS4 CAST CBARP CBFB CBL CBLN1 CBR1 CBR3 CBX1 CBX3 CCDC126 CCDC134 CCDC50 CCDC80 CCDC90B CCK CCL11 CCL14 CCL15 CCL16 CCL17 CCL18 CCL19 CCL21 CCL22 CCL23 CCL3 CCL5 CCL7 CCM2 CCN1 CCN2 CCN4 CCN5 CCNA2 CCPG1 CD2 CD209 CD300C CD40LG CD46 CD47 CD48 CD5 CD58 CD59 CD5L CD68 CD72 CD74 CD8A CD93 CDC25B CDC37 CDC42BPB CDCP1 CDH15 CDH3 CDH7 CDK16 CDK8 CDKN1A CDKN2C CDKN2D CDNF CDON CDSN CEACAM8 CEL CELA1 CELA2A CENPW CERS5 CERT1 CETN2 CETN3 CFB CFD CFHR3 CFI CGB2 CGREF1 CHCHD10 CHFR CHGA CHGB CHI3L1 CHKB CHL1 CHMP2A CHMP2B CHP1 CHRDL1 CHST15 CHST9 CILP CILP2 CINP CIRBP CISD2 CKAP2 CKB CKS1B CLCA2 CLEC1B CLEC2D CLEC3B CLEC4A CLEC4G CLIC1 CLIC2 CLIC4 CLIC5 CLINT1 CLMP CLPP CLPS CLPSL2 CLSTN2 CLSTN3 CMA1 CMPK1 CNDP1 CNDP2 CNN2 CNOT1 CNOT9 CNP CNPY3 CNPY4 CNRIP1 CNTFR CNTN1 CNTN4 CNTN5 COA3 COCH COL10A1 COL13A1 COL15A1 COL18A1 COL23A1 COL28A1 COL6A2 COLEC11 COLGALT1 COMMD7 COMMD9 COMP COMT COPS2 COTL1 COX5A COX6C COXFA4L3 CPB1 CPB2 CPLX2 CPN2 CPNE1 CPQ CPXM1 CRABP2 CRAT CREB3L4 CREG1 CRIP1 CRIP2 CRISP2 CRISP3 CRISPLD2 CRK CRKL CRLF1 CROT CRP CRTAC1 CRYBB1 CRYZ CS CSAG1 CSDC2 CSF1R CSH1 CSK CSMD1 CSMD2 CSNK1D CSNK1G2 CSNK2A1 CSNK2A2 CSNK2B CSRP1 CSRP3 CST2 CST3 CST5 CST8 CSTL1 CTBP1 CTF1 CTHRC1 CTNNB1 CTRB1 CTRB2 CTRC CTSA CTSD CTSE CTSF CTSO CTSS CTSV CUL3 CUL4B CXADR CXCL10 CXCL13 CXCL14 CXCL16 CXCL5 CXCL6 CXCL8 CXCL9 CYB561D1 CYB5R1 CYRIB CYTH2 CYTH4 DAPK1 DAPK2 DAPP1 DARS1 DCK DCLK1 DCTD DCUN1D5 DDAH1 DDOST DDR2 DDX19A DDX19B DDX6 DEAF1 DECR1 DEF6 DEFA5 DEFB119 DEFB121 DEFB135 DEFB4A DENR DERL1 DHH DHRS9 DHX58 DHX9 DIMT1 DIPK1C DIXDC1 DKK1 DKK2 DKK3 DKK4 DLD DLG2 DLG3 DLG4 DLK1 DLK2 DLL1 DLL3 DLL4 DLX3 DLX4 DMKN DNAJA2 DNAJB1 DNAJB11 DNAJB12 DNAJB14 DNAJB2 DNAJB6 DNAJB9 DNAJC10 DNAJC16 DNAJC17 DNAJC19 DNAJC30 DNASE1L2 DNM2 DOK1 DOK2 DPEP1 DPEP2 DPP7 DPT DPYSL3 DRG1 DSC1 DSC2 DSTN DTD1 DTD2 DTX1 DTX3L DTYMK DUSP3 DUT DVL2 DYNLL2 DYNLRB1 EBAG9 EBI3 ECHS1 ECI1 ECI2 EDA2R EDAR EDC4 EDDM3B EDF1 EDIL3 EDN2 EEA1 EEF1D EFEMP1 EFHD1 EFNA2 EFNA4 EFNA5 EFNB2 EGFL6 EGFLAM EGFR EHBP1 EHD4 EHMT2 EIF1AY EIF2B1 EIF2S1 EIF3G EIF3J EIF4A2 EIF4B EIF4E EIF4EBP2 EIF4G2 EIF4H EIF5 EIF5A EIF5A2 ELAPOR1 ELAVL1 ELK3 ELL EMC4 ENAH ENO3 ENPP5 ENPP7 ENTPD5 ENTPD6 EPB41 EPHA1 EPHA2 EPHB2 EPHB4 EPO EPS15L1 ERAP2 ERH ERN1 ERP29 ESM1 ESS2 ETS2 EVL EWSR1 EXOSC1 EXOSC8 EZR F10 F13B F2 F3 F7 F8 F9 FABP1 FABP12 FABP2 FABP3 FADD FAF2 FAHD1 FAM107A FAM162A FAM171A2 FAM177A1 FAM20A FAM20B FAM3B FAM3D FAP FAS FASN FATE1 FBLN5 FBP2 FCAMR FCER2 FCGR3B FCN2 FCN3 FCRL4 FDCSP FER FEV FGA FGB FGF12 FGF16 FGF20 FGF23 FGF4 FGF6 FGF8 FGFBP1 FGG FH FHIT FHL1 FIBP FIS1 FJX1 FKBP14 FKBP2 FKBP3 FKBP6 FKBP7 FLII FLNA FLRT1 FLRT2 FLRT3 FLT1 FLT3 FLT4 FMOD FMR1 FOLR2 FOXM1 FOXO3 FREY1 FRS2 FST FSTL3 FTMT FURIN FUT5 FUT8 FYN G3BP1 G3BP2 G6PD GAA GABARAP GABARAPL1 GABARAPL2 GALNT1 GALNT11 GALNT16 GALNT2 GAN GAP43 GAPDH GAS1 GATM GBP1 GCA GCDH GCG GCK GCLM GCNT2 GDA GDF11 GDF15 GDF2 GDI2 GFAP GFER GFRA1 GGA1 GGA3 GGPS1 GH2 GHR GHRL GIP GKN2 GLCE GLIPR2 GLP1R GLRX2 GLRX3 GM2A GMDS GMEB2 GMPR2 GNAI1 GNAI3 GNLY GNPDA1 GNPNAT1 GNPTG GOLGA7 GOLM1 GOT1 GP1BA GP5 GP6 GPC3 GPC5 GPC6 GPCPD1 GPI GPN1 GPR101 GPT GPX1 GRAP GRB10 GRB14 GRB2 GREM2 GRK2 GRPEL1 GSK3A GSN GSR GSS GSTA1 GSTK1 GSTM3 GSTM4 GSTP1 GTF2I GUCA2B GUK1 GUSB GXYLT1 GZMA H2BC21 H2BC26 H6PD HAAO HABP4 HADH HARS1 HAVCR1 HAVCR2 HBEGF HBQ1 HDAC2 HDAC8 HDGF HDGFL3 HDHD2 HDHD3 HDLBP HEMK2 HEPHL1 HEXIM1 HEXIM2 HGF HGS HHIP HHLA2 HIKESHI HINT2 HJV HMBS HMG20A HMG20B HMGCS1 HMOX1 HMOX2 HNF4A HNRNPA1 HNRNPDL HNRNPF HNRNPK HNRNPM HOGA1 HOMER1 HOMER2 HPCAL1 HPGDS HPRT1 HRAS HS3ST3A1 HS3ST5 HS6ST3 HSD17B10 HSP90AA1 HSP90AB1 HSP90B1 HSPA13 HSPA1B HSPA6 HSPA8 HSPA9 HSPB1 HSPB6 HSPE1 HTATIP2 HTN1 HTN3 HTR2A HTR6 HTRA1 HTRA2 IBSP ICAM2 ICAM4 ICOSLG IDH3G IDI1 IDI2 IFI16 IFNA14 IFNB1 IGBP1 IGDCC3 IGDCC4 IGF2R IGFALS IGFBP1 IGFBP3 IGFBP4 IGFBP6 IGFBP7 IGFLR1 IGLL1 IGSF3 IGSF8 IHH IL10 IL10RB IL11 IL12B IL15RA IL16 IL17F IL17RB IL17RC IL18BP IL18R1 IL18RAP IL19 IL1A IL1R2 IL1RAP IL1RN IL20 IL21 IL22 IL23R IL24 IL25 IL2RB IL2RG IL3 IL33R IL36R IL5RA IL6 ILF3 ILK IMPDH1 IMPDH2 ING1 INHBA INHBB INPP5E INS INSL5 IRAG1 IRAK4 IRF3 IRF6 ISCU ISOC1 IST1 ITGA1 ITGA2B ITGAL ITIH1 ITIH2 ITIH3 ITIH4 ITIH5 ITLN1 ITM2A ITPA ITPKA ITPRIPL1 ITSN1 IVD JAK2 JAM3 JMJD6 JPH1 JPH4 JTB JUN KARS1 KAT2B KCNAB2 KDR KERA KIAA0040 KIAA0319L KIF16B KIF3A KIFBP KIR2DL3 KIR2DS2 KIR2DS4 KIR3DL1 KIT KITLG KL KLC1 KLK10 KLK11 KLK13 KLK14 KLK15 KLK8 KLKB1 KLRC3 KLRC4 KPNA1 KPNA2 KPNA4 KPNA6 KPNB1 KREMEN1 KRT1 KRT18 KRT20 KYAT3 KYNU L1CAM L3MBTL2 LAG3 LAIR2 LAMC2 LANCL1 LAP3 LARGE1 LBP LCAT LCK LCN2 LCP1 LCT LDHA LDHB LDHC LDLRAP1 LEFTY2 LEMD1 LEPR LGALS13 LGALS3 LGALS3BP LGALS4 LGALS7 LGALS8 LGALS9 LGALSL LILRA2 LILRA4 LILRA5 LILRB4 LIN7A LINGO1 LMAN2 LMAN2L LMNB1 LONP1 LOXL3 LRCH4 LRIG3 LRP10 LRP11 LRP1B LRPAP1 LRRC32 LRRC59 LRRK2 LRRTM1 LRRTM2 LSM1 LST1 LTA4H LTB4R LTBP4 LTF LUM LY6G6C LY86 LYN LYPLAL1 LYZ LYZL2 LZIC MACO1 MAD1L1 MAD2L1 MADCAM1 MAGEA10 MAGOHB MAMDC2 MAN1A2 MAN1C1 MANBA MANF MAP1LC3A MAP1LC3B MAP2K1 MAP2K2 MAP2K3 MAP2K6 MAP3K7 MAPK1 MAPK10 MAPK12 MAPK13 MAPK14 MAPK3 MAPK8 MAPK9 MAPKAPK2 MAPKAPK3 MAPRE1 MAPRE2 MAPT MARCO MARK3 MAT2B MATN2 MATN3 MAX MCF2L MDGA2 MDH1 MDH2 MEF2C MESD MET METAP1 MFAP2 MFAP3L MFAP4 MFGE8 MFRP MGA MGAT2 MGP MIA MICU2 MIF MINAR1 MLEC MLF1 MLYCD MMAB MMEL1 MMP12 MMP2 MMP7 MMP9 MMRN2 MOB1A MOB1B MOB4 MORF4L1 MPG MPL MPO MPP7 MPPED2 MPZL2 MRAP2 MRAS MRE11 MRPL2 MRPL21 MRPL52 MRPL55 MRRF MSMB MSMP MSN MSR1 MSRB2 MSRB3 MTAP MTHFD1 MTHFD2 MTHFS MTHFSD MTIF3 MTPAP MTRF1L MUC1 MXI1 MXRA7 MXRA8 MYC MYCBP MYG1 MYL12B MYL3 MYL6B MYL7 MYO6 MYOC MYRF MYSM1 NAA10 NAAA NAB1 NAB2 NACA NADK NAE1 NAGK NAGPA NAMPT NANOG NANP NANS NAP1L1 NAP1L2 NAP1L4 NAPA NAPG NAT1 NAT14 NAXE NBL1 NBR1 NCALD NCAM1 NCK1 NCK2 NCR2 NDC80 NDE1 NDNF NDRG4 NDST1 NDUFAF8 NDUFB11 NDUFV2 NECTIN1 NECTIN2 NECTIN3 NECTIN4 NEDD9 NEGR1 NEK7 NELL1 NEO1 NETO1 NEURL4 NFASC NFE2L1 NFKB1 NFKBID NFU1 NGF NHEJ1 NID1 NID2 NIP7 NIT2 NLRP4 NMB NME1 NME2 NME4 NMI NMRAL1 NMT1 NMT2 NNMT NOG NOP16 NOTCH1 NOTUM NPDC1 NPFF NPLOC4 NPNT NPPA NPPB NPS NPTXR NQO1 NR1H2 NRAS NRBP1 NRCAM NRGN NRP1 NRP2 NRXN3 NSF NSFL1C NT5C NT5C2 NT5C3A NT5E NTF3 NTM NTMT1 NTN1 NTN4 NTNG1 NTRK2 NTRK3 NTS NUDC NUDCD3 NUDT1 NUDT12 NUDT16L1 NUDT2 NUDT3 NUDT9 NXF1 OAF OAS1 OAZ1 OBP2B OCRL OGN OIT3 OLA1 OLFM1 OLFML3 OOSP2 OPALIN OPHN1 OPRPN ORC6 OSTF1 OSTN OTUB2 OVCA2 OXT P3H1 P4HA2 PA2G4 PABPC3 PABPC4 PABPN1 PACSIN1 PACSIN3 PAFAH1B2 PAFAH2 PAIP1 PAK4 PAK5 PAK6 PANK3 PAPOLG PAPPA PAPSS1 PARK7 PARVA PAWR PAX4 PAXIP1 PBRM1 PCBD1 PCBD2 PCBP1 PCDH10 PCDH8 PCDHA4 PCDHAC1 PCDHGA10 PCDHGA12 PCDHGB1 PCMT1 PCNA PCNP PCOLCE PCSK1 PCSK1N PCSK9 PCYOX1 PDCD6 PDCD6IP PDCL2 PDE11A PDE3A PDE4A PDE5A PDE6D PDGFA PDGFC PDGFD PDHX PDIA3 PDIA5 PDIA6 PDK1 PDLIM1 PDLIM4 PDPK1 PDRG1 PDXP PDYN PEAR1 PEBP1 PECR PENK PET117 PEX14 PF4 PF4V1 PFDN5 PFKM PGAM1 PGAM2 PGD PGF PGK1 PGLS PGLYRP1 PGLYRP2 PGM1 PGM2 PGP PGR PGRMC1 PGRMC2 PHF3 PHGDH PHPT1 PI15 PI3 PIANP PIGR PIK3CA PIN1 PIN4 PIP4K2A PIP4K2B PIWIL1 PKLR PKM PKN1 PKP2 PLA2G12B PLA2G2A PLA2G2C PLA2G7 PLAAT2 PLAT PLAUR PLBD1 PLBD2 PLCB1 PLCG2 PLD3 PLEK PLEKHA1 PLEKHA7 PLOD3 PLXDC1 PLXDC2 PLXNA1 PLXNB2 PMVK PNKP PNLIPRP1 PNP PNPLA2 PNPO POFUT1 POGLUT1 POGLUT3 POLE2 POLR2K POMC POMGNT2 PON1 POSTN PPA1 PPA2 PPARA PPARGC1A PPBP PPCS PPFIA1 PPIA PPIC PPIE PPIF PPIH PPIL1 PPM1L PPME1 PPP1CC PPP1R1A PPP1R2 PPP2R1A PPP2R3A PPP2R5A PPP3CA PPP3R1 PPP4R3A PPT1 PPY PRCP PRDM4 PRDX1 PRDX3 PRDX5 PRDX6 PRKAA1 PRKAA2 PRKACA PRKAR1B PRKCA PRKCB PRKCG PRKCI PRKCQ PRKCZ PRKG1 PRKN PRL PRMT3 PRNP PROK2 PROS1 PRPSAP2 PRR16 PRSS1 PRSS2 PRSS22 PRSS3 PRSS8 PSAT1 PSD PSG8 PSMA1 PSMA5 PSMA6 PSMB1 PSMD10 PSMD11 PSME1 PSMG3 PTEN PTGES2 PTGFRN PTGR3 PTGS2 PTK2B PTK7 PTN PTP4A2 PTP4A3 PTPN1 PTPN11 PTPN4 PTPN6 PTPN7 PTPRJ PTPRS PTPRU PTX3 PUF60 PURA PURB PUS1 PVRIG PXDN PYGL PYY PZP QDPR QPCTL QSOX2 RAB11A RAB13 RAB14 RAB1A RAB1B RAB21 RAB22A RAB27B RAB2A RAB32 RAB3D RAB4A RAB5A RAB5B RAB5C RAB6B RAC1 RAC2 RAC3 RACGAP1 RAD1 RAD23A RAD23B RAD51D RAF1 RAG1 RALA RAN RANBP1 RAP1GAP RAP1GDS1 RARRES1 RARRES2 RBBP5 RBBP6 RBBP9 RBL2 RBM17 RBM3 RBP4 RBP5 RBP7 RCN3 RDH16 RDX REG1A REG1B REG3A REG3G REG4 RELT RERG RETN REXO2 RFESD RFK RGMA RGMB RGS1 RGS10 RGS18 RHOA RHOC RHOG RIDA RLN3 RMDN1 RMDN3 RNASE1 RNASE3 RNASE4 RNASE6 RNASET2 RND1 RNF114 RNF122 RNF34 RNF41 RNF8 ROBO1 ROBO2 ROCK2 ROR1 ROR2 RPE RPL30 RPP30 RPS19 RPS3 RPS4X RPS5 RPS6KA1 RPS6KA3 RPS6KB1 RPSA RRAS RRBP1 RRM1 RRM2B RSPO1 RSPO4 RTN4IP1 RTN4R RUFY1 RUNX3 S100A11 S100A12 S100A16 S100A4 S100A5 S100A8 S100A9 SAA1 SAA2 SAP30 SAR1A SARS2 SATB1 SAYSD1 SBDS SCARB2 SCARF1 SCARF2 SCG3 SCGB1D2 SCGB2A1 SCGB3A1 SCGN SCIMP SCO1 SCP2D1 SDCBP SEC22A SECTM1 SELENOM SELL SELP SEMA3C SEMA3G SEMA4A SEMA6A SEMA6B SEMG1 SEPHS1 SERF1A SERPINA10 SERPINA3 SERPINA4 SERPINB1 SERPINB13 SERPINB8 SERPINC1 SERPINE1 SERPINE2 SERPINF2 SERPING1 SET SEZ6L SEZ6L2 SF1 SF3B4 SFN SFRP1 SFTPB SFTPD SGK3 SGTA SGTB SH2D3C SH3BGRL2 SH3BGRL3 SH3BP2 SH3GL2 SH3GL3 SH3GLB2 SHANK3 SHC1 SHH SHMT1 SHMT2 SIAE SIGLEC11 SIGLEC12 SIGLEC5 SIRPB1 SIRT2 SIRT3 SIRT5 SKIL SKP1 SLAMF1 SLAMF8 SLC14A1 SLC30A5 SLC35G2 SLC5A5 SLC5A8 SLC6A14 SLCO5A1 SLIT2 SLITRK1 SLITRK3 SLPI SMAD1 SMAD2 SMAD3 SMAD4 SMAP1 SMIM9 SMOC1 SMOC2 SMPDL3A SMS SNAP29 SNRPA SNRPD3 SNRPF SNRPG SNTA1 SNTB1 SNU13 SNUPN SNX17 SNX4 SNX5 SOCS3 SOD1 SOD2 SORBS3 SOX2 SPARC SPART SPG21 SPHK1 SPINK14 SPINK2 SPINK4 SPINK7 SPINT2 SPOCK1 SPOCK2 SPON1 SPON2 SPSB1 SRA1 SRC SRGN SRI SRL SRSF7 SRXN1 SSR1 SSU72 ST13 ST3GAL6 ST6GALNAC6 ST8SIA6 STAMBP STAMBPL1 STARD5 STAT1 STAT3 STAT6 STAU1 STC1 STIM1 STIP1 STOML1 STUB1 STX12 STX2 STX4 STX7 STX8 STXBP6 SUDS3 SUFU SUGT1 SULF2 SULT1A3 SUMF2 SUMO3 SUN5 SURF1 SV2A SVEP1 SYF2 SYNE2 SYNJ2BP SYT17 SYT4 SYTL4 TACO1 TAF15 TAFA4 TAFA5 TAGLN TAGLN2 TANK TAPBP TARBP2 TARS1 TAX1BP3 TBCB TBCE TBL2 TBP TBPL1 TCEA1 TCEA2 TCF4 TCN1 TCP1 TEPSIN TES TESC TFAM TFF2 TFF3 TFPI TFRC TGFB1 TGFBR3 TGM2 THBS1 THBS3 THBS4 THG1L THPO THRA TIAL1 TIE1 TIMM8A TIMP1 TIMP2 TIMP3 TIMP4 TIRAP TK2 TKT TLN2 TMED10 TMEFF1 TMEM106A TMEM119 TMEM132A TMEM132B TMEM132D TMEM167B TMEM230 TMEM38B TMEM87B TMOD1 TMOD2 TMOD3 TNFAIP8 TNFRSF10A TNFRSF11B TNFRSF13C TNFRSF17 TNFRSF19 TNFRSF1A TNFRSF1B TNFRSF4 TNFSF12 TNFSF14 TNFSF15 TNFSF18 TNNI2 TNNI3 TNNT2 TNXB TOLLIP TOM1L1 TOR1AIP1 TOR1AIP2 TOR4A TOX3 TP53I3 TPI1 TPK1 TPM4 TPMT TPPP2 TPRKB TPSAB1 TPSB2 TPST1 TPST2 TPT1 TRA2B TRABD TRABD2A TRAPPC3 TRAT1 TRDMT1 TREM1 TREM2 TREML1 TREML2 TRIB2 TRIL TRIM3 TRIP10 TSG101 TSLP TSSC4 TST TSTD1 TTC1 TTC9B TTL TUFT1 TWF1 TWSG1 TXLNA TXNDC12 TXNL4B TXNRD1 TYK2 TYMP UBASH3B UBB UBE2D2 UBE2D3 UBE2D4 UBE2E1 UBE2F UBE2G2 UBE2I UBE2K UBE2L3 UBE2M UBE2N UBE2S UBE2V1 UBE2V2 UBE3A UBL4A UBQLN2 UBQLN4 UBXN2B UBXN4 UCHL1 UCHL5 UFC1 UFD1 UFM1 UGT1A1 UGT2A1 ULBP1 ULBP2 ULBP3 UMOD UNC45A UNC5B UNC5C UNC5D USO1 USP14 USP21 USP25 USP8 UXS1 VAMP3 VAPA VARS1 VASP VAT1 VAV1 VAV3 VCAM1 VCL VEGFC VEGFD VIM VIT VOPP1 VPS26A VPS29 VPS4A VSIG1 VSIG2 VSIR VTA1 VTI1A VTI1B VWA2 VWC2 WDR5 WFDC1 WFDC13 WFDC2 WFDC3 WFIKKN1 WIF1 WNK3 WNT3A WNT5A WNT7A WSCD2 WWOX WWP1 XPNPEP1 XRCC4 XRCC6 XXYLT1 YBX1 YEATS4 YWHAB YWHAG YWHAH YWHAQ YWHAZ ZFAND1 ZFYVE27 ZNF175 ZNF329 ZNF334 ZNRF3 ZP4 ZPBP ZYX

Column: 41598_2024_65667_MOESM5_ESM.xlsx-Stage_B_vs_HFpEF-Table_S2
Genes (27): ACVRL1 B4GALT2 CACNA2D3 CCDC126 CD320 CNTN1 COL13A1 CST3 EGFR EPO FSTL3 GALNT1 GDF2 GM2A HHIP IGFALS MXRA8 NOTCH1 NPPB NTRK3 RBP7 RNASE1 RNASE6 SET ST3GAL6 TFF2 TNXB

Column: 41598_2024_65667_MOESM6_ESM.xlsx-Unique_iHFrEF_vs_HFpEF-Table_S3
Genes (108): A4GALT ADH1B ADSS2 ANGPTL1 ANPEP ARPP21 ART3 BCAN BMP4 C2orf66 CA10 CCL13 CCL27 CNTN2 CRIM1 CSDE1 CST4 EEF1B2 EFNA3 ENG EPDR1 FCN1 FGF19 FGF2 FGFR1 GAGE2D GAS6 GLA GOLM2 GPNMB HERC4 HYAL1 ICAM3 IGF1R IGLON5 IL12RB1 IL13 ISLR2 JAG1 JPT1 KLF4 KLHL7 KRT5 LAMA2 LRFN1 LRFN2 LRRC4C LSAMP LTA LY9 MAGEA8 MMP10 MPST MRC2 NCAM2 NISCH NLGN1 NMNAT1 NPTN NPTX1 NUDT5 OLFM2 OLFM3 OMG PAM PAPPA2 PCDH9 PCDHGC3 PCSK7 PDK2 PDXK PHEX PNLIP POLE3 PPCDC PTPRD PTPRH PYCR2 RAB26 REPIN1 RET RGS19 RGS3 SCARA5 SEMA7A SERPINA11 SH2D1A SIGLEC8 SIRPB2 SLITRK4 SLITRK5 SPARCL1 SPDEF SPP1 ST3GAL5 STAU2 TAC1 TBK1 TLR1 TP53 TPO TXNIP TYMS UGT1A8 UST XCL2 YES1 ZNF180

Column: 41598_2024_65667_MOESM6_ESM.xlsx-Unique_iHFrEF_vs_Stage_AHealthy-Table_S3
Genes (729): A1BG ABL2 ACADSB ACE ACP1 ACP5 ACYP2 ADA2 ADAM11 ADAMTS13 ADAMTS3 ADGRG1 ADM2 ADRM1 ADSS1 AFP AGA AGO3 AGRP AIFM1 AKR1A1 AKR1B1 AKR1B10 AKR1C3 AKR1C4 ALDH1A1 ALDH5A1 AMBP ANAPC10 ANP32B ANXA1 ANXA3 APAF1 APEX1 APLP2 APOA2 APOA5 APOB APOM ARB2A AREG ARF6 ARFIP2 ARG2 ARHGAP30 ARHGAP36 ARHGDIA ARID3A ARL15 ARL4D ARPC3 ARRDC3 ARSK ASF1A ASIP ASPH ASPN ATAD1 ATP2A3 ATRN AXIN2 B3GALT1 B3GNT2 B4GALT6 B4GALT7 BAG2 BAG4 BAGE3 BAMBI BATF3 BCL2 BCL2L2 BICDL1 BID BIN1 BIRC2 BMP1 BMP10 BNIP3L BPIFA2 BPNT2 BRD2 BRSK2 BSG BTC C1GALT1C1 C1QTNF1 C1QTNF9 C1orf198 C1orf56 C2 C6orf58 C8G C9 CA5B CABLES2 CADM1 CALCB CALCOCO2 CAMK1 CAND1 CANX CAPSL CARS1 CASS4 CAST CBARP CBFB CBR3 CBX1 CBX3 CCL11 CCL17 CCL18 CCL19 CCL3 CCL7 CCN1 CCN4 CCNA2 CD300C CD48 CD58 CD5L CD72 CD93 CDC25B CDH15 CDH7 CDKN2C CDON CELA2A CFB CFHR3 CFI CGREF1 CHCHD10 CHI3L1 CHL1 CHP1 CHST9 CILP CISD2 CKAP2 CKB CLEC2D CLEC4G CLIC5 CLSTN3 CNDP1 CNP CNPY3 CNTN4 CNTN5 COL10A1 COL6A2 COLEC11 COMP COX6C CPB2 CPN2 CPNE1 CPQ CREB3L4 CRIP1 CRK CRP CRYBB1 CRYZ CSDC2 CSF1R CSMD1 CSMD2 CSNK1D CSNK2B CSRP3 CTBP1 CTRB2 CTSD CTSV CUL3 CUL4B CXCL10 CXCL13 CXCL14 CXCL16 CXCL9 CYB561D1 CYB5R1 CYTH2 DCUN1D5 DEF6 DEFA5 DEFB119 DEFB121 DHH DHX58 DIMT1 DIPK1C DLD DLG3 DLK1 DLL1 DLX3 DMKN DNAJA2 DNAJB14 DNAJB2 DNAJC17 DNASE1L2 DOK1 DPEP2 DSC1 DTX1 EBI3 EDA2R EDDM3B EDN2 EFNB2 EGFL6 EHBP1 EIF4A2 EIF4EBP2 EIF5 ELAPOR1 ELL EMC4 ENPP5 ENPP7 EPB41 EPHB2 ESS2 EVL EXOSC1 F13B F3 FAM107A FAM20A FATE1 FCER2 FCGR3B FCRL4 FDCSP FGB FGF12 FGF16 FGF20 FGF23 FGF6 FH FKBP14 FKBP7 FOLR2 FREY1 FURIN FUT8 GALNT2 GAN GATM GBP1 GCA GCK GCLM GCNT2 GDA GDF11 GFAP GFER GFRA1 GH2 GHRL GIP GKN2 GLCE GLRX3 GMDS GNAI1 GNAI3 GNLY GNPDA1 GOLGA7 GPC3 GPC5 GPR101 GPT GSR GSS GSTA1 GSTM3 GSTM4 GSTP1 GTF2I GUCA2B GXYLT1 GZMA H2BC21 H2BC26 H6PD HABP4 HBQ1 HDAC2 HDGF HDGFL3 HGF HHLA2 HJV HMG20A HMG20B HMGCS1 HMOX1 HMOX2 HNF4A HNRNPK HNRNPM HOGA1 HPGDS HSPA13 HSPA9 HTN1 HTR6 HTRA1 ICAM4 IDI1 IDI2 IFI16 IFNA14 IGDCC3 IGLL1 IHH IL10 IL11 IL12B IL16 IL17RC IL18R1 IL19 IL1A IL1R2 IL1RAP IL21 IL22 IL23R IL25 IL2RB IL3 IL33R IL5RA IL6 IMPDH1 INS INSL5 ISCU ITGA1 ITGA2B ITGAL ITIH1 ITIH2 ITIH3 ITIH4 ITPA JAM3 JPH1 KAT2B KIAA0319L KIR2DL3 KIR3DL1 KL KLKB1 KRT1 KRT18 KYAT3 L1CAM L3MBTL2 LAG3 LAIR2 LANCL1 LBP LCAT LCP1 LDHB LDHC LEPR LGALS13 LGALS3BP LGALS4 LGALS7 LGALS8 LGALS9 LILRA2 LILRA4 LILRA5 LILRB4 LIN7A LINGO1 LMAN2L LRIG3 LRP1B LRRK2 LRRTM1 LST1 LTA4H LTF LUM LY6G6C LY86 LYPLAL1 MACO1 MAD2L1 MAGEA10 MAGOHB MAMDC2 MAN1A2 MANBA MAP1LC3A MAP2K2 MAP2K3 MAPK12 MAPK13 MAPK9 MAPT MARK3 MAT2B MDGA2 MEF2C MFRP MGA MMEL1 MMRN2 MORF4L1 MPG MPO MPP7 MPPED2 MPZL2 MRAP2 MRAS MRPL2 MRPL21 MRPL55 MSRB2 MSRB3 MTHFD1 MTHFD2 MXI1 MYC MYL3 MYL6B MYO6 NAAA NAB2 NAE1 NAGK NAGPA NANOG NANP NANS NAT1 NAT14 NDUFAF8 NECTIN2 NECTIN4 NEDD9 NEO1 NFKB1 NFKBID NGF NID1 NID2 NLRP4 NMB NOG NPNT NQO1 NRCAM NRP2 NT5C NTF3 NTM NTMT1 NTN1 NTS NUDCD3 NUDT12 NUDT9 OAS1 OBP2B OCRL OLFM1 OLFML3 OPRPN ORC6 OSTF1 OSTN OXT PAFAH1B2 PAFAH2 PAPPA PAX4 PAXIP1 PCBD2 PCDH10 PCDHGA12 PCMT1 PCNA PCSK9 PCYOX1 PDCL2 PDE6D PDLIM4 PDXP PEBP1 PET117 PF4V1 PFDN5 PGF PGLYRP1 PGLYRP2 PGM1 PGP PGR PHF3 PIK3CA PIWIL1 PLA2G7 PLAAT2 PLBD1 PLEKHA7 PLXDC1 PLXNB2 PNPO POLE2 PON1 PPM1L PPME1 PPP2R1A PPP2R3A PPP3R1 PPP4R3A PPT1 PRKAR1B PRKCG PRKCI PRKCZ PRMT3 PROK2 PRR16 PSAT1 PSD PSG8 PSMA1 PSMA5 PSMA6 PSMD10 PSMG3 PTGFRN PTGS2 PTPN11 PTPN7 PTPRJ PTPRS PTPRU PTX3 PUF60 PUS1 PVRIG PZP QSOX2 RAB22A RAB27B RAD23A RAD51D RAN RANBP1 RAP1GAP RARRES1 RBBP5 RBBP9 RBL2 RDH16 REG3G RELT RFK RGS1 RMDN3 RND1 RNF114 RNF34 ROCK2 RPL30 RRAS RTN4R RUFY1 S100A11 S100A4 SAA1 SAA2 SAYSD1 SCARB2 SCGN SCIMP SECTM1 SELL SEMA3C SEMA3G SEMA4A SEMG1 SERPINA3 SERPINA4 SERPINC1 SERPINE1 SERPINF2 SEZ6L2 SF1 SF3B4 SFTPB SGTB SH2D3C SH3BP2 SH3GLB2 SHANK3 SHH SIGLEC11 SIGLEC12 SIGLEC5 SIRT2 SIRT5 SLAMF8 SLC35G2 SLC5A8 SLCO5A1 SLIT2 SLITRK3 SMAD4 SMIM9 SMS SNRPA SNRPD3 SNU13 SOD1 SORBS3 SOX2 SPINK2 SPINT2 SRGN SRI SRXN1 ST6GALNAC6 ST8SIA6 STARD5 STX7 SUDS3 SULF2 SUN5 SURF1 SV2A SVEP1 SYNJ2BP SYT17 TAFA5 TCP1 TEPSIN TESC TGFBR3 THBS3 THPO TIE1 TIMP1 TIMP4 TK2 TMEM167B TMEM230 TMEM87B TNFRSF11B TNFRSF17 TNFRSF4 TNFSF14 TNFSF18 TNNI2 TNNI3 TOR1AIP2 TOX3 TP53I3 TPK1 TPMT TRABD TRABD2A TRAPPC3 TRAT1 TRDMT1 TSLP TST TTC9B TYK2 UBE2D3 UBE2D4 UBE2E1 UBE2G2 UBE2L3 UBE2M UBE2S UGT1A1 ULBP2 ULBP3 USP14 USP21 VAMP3 VARS1 VCAM1 VCL VEGFC VIM VOPP1 VSIG1 VSIG2 VSIR VWA2 WDR5 WFIKKN1 WIF1 WNK3 WNT3A WNT5A WNT7A WSCD2 XRCC4 XRCC6 ZNF329 ZNF334 ZP4
